Paper: PMC10608078
Source: Rummagene, which extracts columns of genes from supplementary tables. Genes are given as human symbols even where the study used another organism, and not in the table's order.

Column: medicina-59-01844.nxml--Unnamed_0
Genes (5): DAB2IP, IL6R, LPA, LRP1, SORT1
